Gene lists read by software from the paper's tables and supplementary files (Rummagene). Names were converted to human gene symbols, whatever the organism studied; row order is not kept.

Genes (716): ABCB11, ABL1, ABL2, ABRAXAS1, ACD, ACKR3, ACSL3, ACSL6, ACVR1, ACVR1B, ADGRA2, AFDN, AFF1, AFF3, AIP, AJUBA, AKT1, AKT2, AKT3, ALK, ALOX12B, AMER1, ANKRD26, APC, APLNR, AR, ARAF, ARFRP1, ARHGAP35, ARHGEF12, ARID1A, ARID1B, ARID2, ARID5B, ARNT, ASPSCR1, ASXL1, ASXL2, ATF1, ATIC, ATM, ATP1A1, ATR, ATRX, AURKA, AURKB, AXIN1, AXIN2, AXL, B2M, BAP1, BARD1, BCL10, BCL11A, BCL11B, BCL2, BCL2L1, BCL2L11, BCL2L12, BCL2L2, BCL3, BCL6, BCL9, BCOR, BCORL1, BIRC3, BLM, BMPR1A, BRAF, BRCA1, BRCA2, BRD3, BRD4, BRIP1, BTG1, BTG2, BTK, BUB1B, CACNA1D, CALR, CAMTA1, CARD11, CARS1, CASP8, CBFA2T3, CBFB, CBL, CBLB, CCDC6, CCN6, CCND1, CCND2, CCND3, CCNE1, CD22, CD274, CD70, CD74, CD79A, CD79B, CDC73, CDH1, CDH11, CDH23, CDK12, CDK4, CDK6, CDK8, CDKN1A, CDKN1B, CDKN1C, CDKN2A, CDKN2B, CDKN2C, CDX2, CEBPA, CEP43, CHD2, CHD4, CHEK1, CHEK2, CHIC2, CHN1, CIC, CIITA, CLTCL1, CLYBL, CNBP, CNOT3, COX6C, CREB1, CREB3L1, CREB3L2, CREBBP, CRKL, CRLF2, CRTC1, CRTC3, CSF1R, CSF3R, CTCF, CTLA4, CTNNA1, CTNNB1, CUL3, CUL4A, CUX1, CXCR4, CYLD, CYP17A1, CYP2D6, DAXX, DDB2, DDIT3, DDR1, DDR2, DDX3X, DDX41, DDX6, DEK, DICER1, DIS3, DIS3L2, DKC1, DMC1, DNA2, DNAJB1, DNMT3A, DOT1L, EBF1, ECT2L, EED, EGFR, EGLN1, EIF1AX, EIF4A2, ELF3, ELK4, ELOC, EME1, EME2, EML4, EMSY, EP300, EPCAM, EPHA2, EPHA3, EPHA5, EPHA7, EPHB1, EPHB4, ERBB2, ERBB3, ERBB4, ERC1, ERCC1, ERCC2, ERCC3, ERCC4, ERCC5, ERCC6, EREG, ERG, ERRFI1, ESR1, ETS1, ETV1, ETV4, ETV5, ETV6, EWSR1, EXO1, EXT1, EXT2, EZH2, EZR, FANCA, FANCB, FANCC, FANCD2, FANCE, FANCF, FANCG, FANCI, FANCL, FANCM, FAS, FAT1, FAT3, FBXO11, FBXW7, FCRL4, FEN1, FGF10, FGF12, FGF14, FGF19, FGF23, FGF3, FGF4, FGF6, FGFR1, FGFR2, FGFR3, FGFR4, FH, FHIT, FIP1L1, FLCN, FLI1, FLT1, FLT3, FLT4, FNBP1, FOXA1, FOXL2, FOXO1, FOXO3, FOXO4, FOXP1, FRS2, FSTL3, FUBP1, FUS, FYN, GABRA6, GALNT12, GATA1, GATA2, GATA3, GATA4, GATA6, GEN1, GID4, GLI1, GLI2, GMPS, GNA11, GNA13, GNAQ, GNAS, GOPC, GPC3, GPS2, GREM1, GRIN2A, GRM3, GSK3B, H2AX, H3-3A, H3-3B, H3C2, H3C3, H4C9, HDAC1, HEY1, HGF, HIF1A, HLA-A, HLF, HMGA2, HNF1A, HOOK3, HOXA11, HOXA13, HOXA9, HOXB13, HOXD13, HRAS, HRG, HSD3B1, HSP90AA1, HSP90AB1, ID2, ID3, IDH1, IDH2, IFNGR1, IGF1R, IGF2, IKBKE, IKZF1, IL7R, INHBA, INPP4B, IRF1, IRF2, IRF4, IRS2, ITK, JAK1, JAK2, JAK3, JAZF1, JUN, KAT6A, KAT6B, KCNJ5, KDM5A, KDM5C, KDM6A, KDR, KDSR, KEAP1, KEL, KIAA1549, KIF1B, KIF5B, KIT, KLF4, KLHL6, KLK2, KLLN, KMT2A, KMT2C, KMT2D, KRAS, LCK, LDLR, LHFPL6, LIFR, LIG1, LMNA, LMO1, LMO2, LPP, LRP1B, LTK, LYN, LZTR1, MAF, MAFB, MAGI2, MALT1, MAML2, MAP2K1, MAP2K2, MAP2K4, MAP3K1, MAP3K13, MAPK1, MAPK3, MAX, MBD4, MCL1, MDC1, MDM2, MDM4, MECOM, MED12, MEF2B, MEN1, MERTK, MET, MGA, MGMT, MITF, MKNK1, MLF1, MLH1, MLH3, MLLT10, MLLT11, MLLT3, MN1, MPL, MRE11, MSH2, MSH3, MSH6, MSI2, MST1R, MTAP, MTCP1, MTOR, MUC1, MUS81, MUTYH, MYB, MYC, MYCL, MYCN, MYD88, MYH11, MYH9, NBN, NCOA2, NCOA3, NCOA4, NCOR1, NDRG1, NF1, NF2, NFE2L2, NFIB, NFKB2, NFKBIA, NFKBIE, NIN, NKX2-1, NONO, NOTCH1, NOTCH2, NOTCH3, NPM1, NR4A3, NRAS, NSD1, NSD2, NSD3, NT5C2, NTHL1, NTRK1, NTRK2, NTRK3, NUP214, NUP93, NUP98, NUTM1, OLIG2, P2RY8, PAFAH1B2, PAK1, PAK3, PALB2, PARP1, PARP2, PARP3, PAX3, PAX5, PAX7, PAX8, PBRM1, PBX1, PCM1, PDCD1, PDCD1LG2, PDE4DIP, PDGFB, PDGFRA, PDGFRB, PDK1, PER1, PHF6, PHOX2B, PIERCE2, PIK3C2B, PIK3C2G, PIK3CA, PIK3CB, PIK3CD, PIK3CG, PIK3R1, PIK3R2, PIM1, PLAG1, PLCG2, PML, PMS1, PMS2, POLD1, POLD2, POLD3, POLD4, POLE, POLH, POLQ, POT1, POU2AF1, PPARG, PPM1D, PPP2R1A, PPP2R2A, PPP6C, PRCC, PRDM1, PREX2, PRF1, PRKACA, PRKAR1A, PRKCH, PRKCI, PRKDC, PRKN, PRRX1, PRSS1, PRSS8, PTCH1, PTCH2, PTEN, PTK2B, PTPN11, PTPN22, PTPRC, PTPRD, PTPRO, PTPRT, QKI, RAC1, RAD21, RAD50, RAD51, RAD51B, RAD51C, RAD51D, RAD52, RAD54B, RAD54L, RAF1, RANBP2, RARA, RASA1, RB1, RBBP8, RBM10, RCAN1, RECQL4, REL, RELA, RET, RHEB, RHOA, RHOH, RICTOR, RINT1, RIT1, RMI2, RNF43, ROS1, RPA1, RPA2, RPA3, RPA4, RPL10, RPL22, RPL5, RPN1, RPTOR, RRAS2, RSPO1, RSPO2, RSPO3, RUNX1, RUNX1T1, SBDS, SDC4, SDHA, SDHAF2, SDHB, SDHC, SDHD, SEM1, SERPINB3, SET, SETBP1, SETD2, SF3B1, SFPQ, SGK1, SH2B3, SLC34A2, SLIT2, SLX4, SMAD2, SMAD3, SMAD4, SMARCA1, SMARCA4, SMARCB1, SMARCE1, SMC3, SMO, SNCAIP, SNX29, SOCS1, SOS1, SOX10, SOX2, SOX9, SPECC1, SPEN, SPOP, SPRED1, SPTA1, SRC, SRGAP3, SRSF2, SRSF3, SS18, SSBP1, STAG2, STAT3, STAT4, STAT5B, STAT6, STIL, STK11, SUFU, SUZ12, SYK, TAF1, TAF15, TAL1, TAL2, TBX3, TBXT, TCEA1, TCF3, TCF7L2, TEK, TENT5C, TERF2IP, TERT, TET1, TET2, TFE3, TFEB, TFG, TFRC, TGFBR1, TGFBR2, THRAP3, TIPARP, TLX3, TMEM127, TNF, TNFAIP3, TNFRSF14, TOP1, TOP2A, TOP3A, TOP3B, TP53, TPM3, TPM4, TRAF3, TRAF7, TRIM27, TRRAP, TSC1, TSC2, TSHR, TSHZ3, TYK2, TYRO3, U2AF1, UBE2T, UBR5, USP6, VEGFA, VHL, VTI1A, WAS, WDCP, WRN, WT1, WWTR1, XPA, XPC, XPO1, XRCC1, XRCC2, XRCC3, YAP1, YES1, YWHAE, ZBTB16, ZBTB2, ZFHX3, ZNF217, ZNF331, ZNF384, ZNF521, ZNF703, ZNRF3, ZRSR2
Column: po-8-e2300648.nxml-TABLE_A2-Genes

Paper: PMC11594015
